Paper: PMC5763532 (part 1 of 2)
Source: Rummagene, which extracts columns of genes from supplementary tables. Genes are given as human symbols even where the study used another organism, and not in the table's order.

Column: 12864_2017_4375_MOESM4_ESM.xlsx-Φύλλο1-Table_S3_Genes_triggering_oncogene-induced_senescence
Caption: recurrently used to study the phenomenon of OIS are almost always fibroblast-based (Additional file **4**)  Genes triggering oncogene-induced senescence. (XLSX 12 kb)
Genes (13): BRAF, CCNE1, CDC6, CDKN1A, E2F1, E2F3, HRAS, KRAS, MOS, NF1, NRAS, PTEN, RAF1

Column: 12864_2017_4375_MOESM11_ESM.xlsx-ON_VS_OFF_UP-Table_S4a_Upregulated_genes_in_induced_ON_HBEC_CDC6_Tet-ON_cells
Caption: [96]. Scale bar: 10 μm. d Heatmap of factors affecting R loops (Additional file **11**)  A Upregulated genes in induced (ON) HBEC CDC6 Tet-ON cells. b Down regulated genes in induced (ON) HBEC CDC6 Tet-ON cells. c Upregulated genes in ESCAPED (ESC) HBEC CDC6 Tet-ON cells. d: Down regulated genes in ESCAPED (ESC) HBEC CDC6 Tet-ON cells. (XLSX 630 kb)
Genes (1753): A4GALT, AARS2, ABCA1, ABCA12, ABCA3, ABCA5, ABCA7, ABCB4, ABCB6, ABCB7, ABCC2, ABCD1, ABCD3, ABHD5, ABI3BP, ABLIM2, ACACB, ACAD10, ACADSB, ACADVL, ACAP3, ACOT11, ACOT2, ACOX3, ACP3, ACP5, ACSF2, ACSL1, ACSL6, ACSM3, ACSS1, ACTN4, ACVR2B, ACYP2, ADAM21, ADAMTS13, ADAMTS15, ADAMTS7, ADAMTSL4, ADAT3, ADCY6, ADGRB2, ADGRL2, ADHFE1, ADI1, ADM, ADRB2, ADSS1, AEBP2, AGBL2, AGER, AGPAT4, AHDC1, AHNAK2, AJM1, AKAP13, AKAP6, AKAP9, AKR1B10, AKR1B15, AKR1C3, ALAD, ALDH2, ALDH3A1, ALDH3B2, ALDH4A1, ALDOB, ALDOC, ALG10B, ALS2CL, AMDHD2, AMOT, AMT, ANAPC2, ANG, ANGPT1, ANK3, ANKDD1A, ANKEF1, ANKFY1, ANKRD10, ANKRD13A, ANKRD23, ANKRD24, ANKRD26, ANKRD33B, ANKRD34A, ANKRD46, ANKRD65, ANO8, ANO9, ANOS1, ANXA8, ANXA8L1, ANXA9, AOPEP, AP1G2, AP4M1, AP5M1, APBB1, APBB3, APLP1, APOE, APOL1, APOL2, APOL3, AQP3, ARAP1, ARAP3, ARGLU1, ARHGAP23, ARHGAP24, ARHGAP30, ARHGAP4, ARHGAP45, ARHGEF16, ARHGEF19, ARHGEF25, ARHGEF37, ARHGEF4, ARID5A, ARL15, ARL4A, ARL5A, ARL6IP5, ARL6IP6, ARLN, ARMC5, ARMCX1, ARSA, ARSI, ASAP3, ASIC3, ATF5, ATF7IP2, ATG2A, ATG2B, ATM, ATOSA, ATP1A1, ATP2A2, ATP2B4, ATP6AP1, ATP6V0A1, ATP6V0D1, ATP6V0E2, ATP6V1A, ATP6V1H, ATP7A, ATRX, ATXN3, B2M, B3GALT4, B3GNT2, B3GNT9, B4GALT5, BACE1, BAG1, BAIAP2, BAIAP3, BARX2, BBOF1, BBOX1, BCAM, BCAS3, BCL11A, BCL2L11, BCL6, BCO2, BCORL1, BDH2, BEST4, BFSP1, BIK, BIRC3, BIRC6, BKGD, BMF, BMP1, BMP8A, BORCS7, BRAT1, BRICD5, BRME1, BRSK1, BRWD1, BRWD3, BST2, BTAF1, BTD, BTG2, BTN3A1, BTN3A2, BTN3A3, C11orf71, C16orf86, C17orf100, C19orf38, C1GALT1C1, C1QL1, C1QTNF6, C1R, C1RL, C1S, C1orf21, C20orf96, C21orf91, C2orf15, C2orf66, C2orf92, C3, C3orf62, C5AR1, C6orf132, CA11, CA2, CACFD1, CACNA2D2, CACNB3, CADM4, CALCOCO1, CALML4, CAMK2A, CAMK2B, CAMK2G, CAMK2N1, CAMSAP3, CAPN3, CAPS, CAPS2, CARD14, CARF, CASKIN1, CASP10, CASP2, CASP7, CASTOR1, CASZ1, CAV1, CAVIN2, CBLN3, CBR1, CBX7, CBY3, CCDC102B, CCDC120, CCDC136, CCDC146, CCDC159, CCDC183, CCDC191, CCDC39, CCDC74A, CCDC8, CCDC80, CCDC85C, CCDC88B, CCDC88C, CCDC9B, CCNG1, CCNL2, CCT6B, CD109, CD14, CD164L2, CD36, CD72, CD9, CDC42BPG, CDC42EP4, CDC42SE1, CDC50A, CDC6, CDH24, CDHR1, CDHR4, CDIP1, CDK11A, CDK18, CDK5, CDK5RAP3, CDKN1C, CDKN2B, CDNF, CDON, CDR2L, CDS2, CEBPA, CEL, CELSR2, CELSR3, CEMP1, CENATAC, CENPT, CEP135, CEP162, CERS4, CERS5, CERS6, CES3, CES4A, CFAP126, CFAP410, CFAP44, CFAP70, CFB, CFLAR, CGB7, CGN, CHAD, CHD4, CHKA, CHML, CHODL, CHP1, CHPF2, CHST12, CHURC1, CILP, CIMAP3, CIPC, CKB, CKMT1B, CLCA4, CLCN4, CLDN1, CLIC3, CLIP3, CLK1, CLK4, CLN3, CLSTN3, CLU, CLUL1, CLYBL, CMTM3, CMTM4, CMYA5, CNGA1, CNNM2, CNNM3, CNOT12, CNPY4, CNTNAP1, CNTNAP2, COL11A2, COL1A1, COL27A1, COL2A1, COL4A5, COL6A1, COL7A1, COMMD4, COPS2, COQ8A, CORO6, COX6B1, COX6B2, CPA4, CPAMD8, CPE, CPEB2, CPT1A, CPT1C, CPT2, CRABP2, CRACDL, CRBN, CREBRF, CREBZF, CREG1, CRELD1, CRMP1, CROCC, CROT, CRYAB, CRYBG2, CSAD, CSF1, CSPG4, CST3, CTDSPL, CTSD, CTSF, CTSK, CTSO, CTSV, CUL9, CUTA, CXADR, CXCL14, CXXC4, CYB561A3, CYB5D2, CYB5R1, CYB5R2, CYBRD1, CYLD, CYP2E1, CYP2U1, CYP4F2, CYP4F3, CYRIA, CYTH2, D2HGDH, DACH2, DAG1, DAPK1, DAPK2, DCAF6, DCAKD, DCBLD1, DCP2, DCST2, DDB1, DDB2, DDI2, DDR1, DDX17, DENND11, DENND1C, DENND5B, DENND6B, DEPP1, DGAT2, DGCR2, DGKH, DGLUCY, DHCR24, DHFR2, DHRS1, DHRS13, DHRS9, DHX58, DIP2A, DKK1, DKK3, DLG2, DLG4, DLL1, DLX4, DMPK, DMXL1, DNA2, DNAH1, DNAJA1, DNAJB2, DNAJB4, DNAJB6, DNAJC28, DNAL1, DNHD1, DNM1, DOC2A, DOCK1, DOCK8, DPP4, DPYD, DQX1, DRC11, DRC4, DRC9, DSC3, DSG3, DSP, DST, DTX3, DTX4, DUOX1, DUOXA1, DUSP1, DUSP10, DUSP9, DYRK1B, DZIP3, EBF4, ECH1, ECHDC3, EDA2R, EDN1, EDN2, EFCAB13, EFEMP1, EFEMP2, EFHC1, EFNA1, EFNA3, EFNA4, EFNA5, EFNB3, EFS, EHD2, EID1, EIF4A2, EIF4EBP2, ELF3, EME2, EML6, EMP2, ENDOD1, ENDOV, ENO2, ENO3, ENO4, ENPP2, ENTPD8, EOGT, EPHB3, EPHX1, EPM2A, EPM2AIP1, EPN3, EPPK1, ERAP2, ERBB3, ERMAP, ERV3-1, ESPN, ESR1, ETFB, ETFDH, ETNK1, ETS2, EVA1B, EVPL, EXD1, EXD3, EXOC3L1, EXOC6B, EXOC8, EYA1, EYA2, EYS, EZH1, F2R, F8, F8A1, FAABTP, FAAH, FAAH2, FADS3, FAM111A, FAM117B, FAM13B, FAM161A, FAM171A2, FAM184B, FAM222B, FAM227B, FAM229A, FAM234B, FAM53B, FANCE, FAR2, FASN, FAT2, FAXDC2, FBN1, FBRSL1, FBXL20, FBXL8, FBXO10, FBXO32, FBXO44, FBXW2, FBXW7, FCGBP, FCGRT, FGD4, FGF1, FGFR2, FGFR3, FHIP2A, FIBIN, FILIP1L, FKBP5, FKBP7, FLG, FLRT3, FLT3LG, FLVCR2, FMNL1, FMO4, FN3K, FNIP1, FOLR1, FOSL2, FOXN1, FOXN3, FOXO1, FOXO3, FOXO3B, FOXO4, FOXO6, FOXP2, FOXRED2, FRAT2, FRMD4A, FRMPD1, FUT8, FUZ, FXYD3, FZD2, FZD5, GAA, GABARAP, GABARAPL2, GABRE, GADD45B, GADD45G, GAL3ST4, GALC, GALNT11, GAMT, GAPVD1, GARIN5A, GAS1, GAS6, GASK1B, GATM, GBE1, GBP1, GBP2, GBP4, GCFC2, GCSAM, GDPD3, GGA1, GGA2, GGT6, GIGYF1, GIPR, GJA5, GJB5, GJD3, GK5, GLI4, GLMP, GLRB, GLS2, GLUL, GM2A, GMNN, GMPR, GNAL, GNAO1, GNB1L, GOLGA8A, GOLGA8B, GOLGB1, GP1BA, GPC1, GPD1L, GPHN, GPNMB, GPR132, GPR155, GPR15LG, GPR75, GPRC5A, GPT, GRAMD1C, GRAMD2A, GRAMD4, GRHL3, GRK4, GRN, GRTP1, GSDMB, GSN, GSTA4, GSTM2, GTF2I, GUSB, H2BC12, H3C6, HADHA, HADHB, HAP1, HAPLN3, HCAR2, HCAR3, HCFC1R1, HCFC2, HCN3, HDAC11, HDAC5, HDAC8, HECTD4, HEG1, HELQ, HELZ, HES2, HES4, HEXA, HEXD, HEXIM1, HGSNAT, HIGD2A, HIP1, HIPK2, HIVEP2, HIVEP3, HLA-DMA, HLA-DOB, HLA-DQB1, HMGN3, HNRNPU, HOGA1, HOPX, HPGD, HR, HS3ST6, HS6ST1, HSD11B1L, HSD17B3, HSD17B6, HSD3B7, HSF4, HSPA1A, HSPA1B, HSPA2, HSPA8, HSPB1, HSPB8, HSPBAP1, HSPG2, HTRA1, HYCC2, ICAM1, ICAM4, ID3, IDH2, IDUA, IER5L, IFFO2, IFI30, IFI44, IFI44L, IFI6, IFIT3, IFITM1, IFITM10, IFNE, IFNGR1, IFT172, IFT70A, IGF1R, IGFBP2, IGFBP5, IGIP, IGSF3, IGSF8, IGSF9, IKZF2, IL11RA, IL16, IL17RC, IL17RE, IL1RN, IL22RA1, IL23R, IL32, IL6R, IMPA2, ING4, INHA, INPP5D, INPP5J, INPPL1, INSR, INTS3, INTS6L, IP6K2, IP6K3, IQANK1, IQCE, IRAG2, IRAK4, IRF1, IRF5, IRF6, IRGQ, IRX2, IRX4, ISYNA1, ITGA10, ITGA2B, ITGA7, ITGAM, ITGB8, ITM2A, ITM2B, ITPRIPL2, JAG2, JAGN1, JAK3, JPH2, KANK2, KANK3, KAT2B, KBTBD4, KBTBD7, KCNAB2, KCNB1, KCND1, KCNH3, KCNJ13, KCP, KCTD7, KDM6B, KEAP1, KIAA0513, KIAA1143, KIFC2, KLHDC1, KLHDC8B, KLHL21, KLHL22, KLHL24, KLHL3, KLHL31, KLRG2, KMT2C, KMT2E, KMT5C, KPNA5, KRABD2, KREMEN1, KRT15, KRT16, KRT17, KRT19, KRT5, KYAT1, L3MBTL1, LAMA5, LAMB1, LAMB2, LAPTM4B, LASP1NB, LCAT, LDAF1, LDAH, LDB1, LEAP2, LENG8, LEPR, LFNG, LGALS3BP, LGALSL, LGI3, LGR4, LIMK2, LMBR1L, LMNTD2, LMTK3, LOX, LPCAT1, LPCAT3, LPIN3, LPP, LRBA, LRCH4, LRP1, LRP4, LRRC45, LRRC56, LSMEM1, LSP1, LSS, LTB, LTB4R, LTB4R2, LTBP3, LUC7L, LUC7L3, LY6D, LY6G5B, LYPD3, LYPD5, LYSMD4, LYST, MACF1, MAF, MAGED1, MAML3, MAMLD1, MANSC1, MAP3K12, MAP3K14, MAP3K3, MAP3K6, MAP3K8, MAP4K1, MAPK3, MAPK8IP3, MAPKBP1, MARCHF6, MARCKS, MASP2, MAST3, MATCAP1, MATN2, MAU2, MBD5, MBTD1, MCAM, MDM4, MEGF6, MEGF9, MEIS3, MELTF, METTL8, MFAP3L, MFAP5, MFGE8, MFSD1, MFSD11, MFSD2A, MICALL2, MINK1, MISP, MKRN2OS, MLXIP, MLXIPL, MLYCD, MMD, MMP24, MMP28, MN1, MOCS1, MOV10, MPP2, MPZL1, MPZL3, MR1, MRAS, MSI2, MSLN, MSRB1, MST1, MT1X, MTCL2, MTCP1, MTFR1L, MTHFR, MTMR11, MTSS2, MTUS1, MUC1, MUC19, MUC6, MVK, MVP, MX1, MXD4, MYCL, MYL6, MYL9, MYLK4, MYO6, MYOM2, MYORG, MYOZ2, NACC2, NADSYN1, NAGK, NAPA, NAPB, NARF, NATD1, NBEA, NBEAL1, NBEAL2, NCOA4, NCOA5, NDRG2, NDRG3, NDST1, NDUFA2, NEB, NECTIN4, NEDD4L, NEDD9, NEIL1, NEO1, NFAT5, NFIC, NFKBIA, NHERF1, NHLH2, NHLRC3, NHS, NHSL3, NICN1, NID1, NIPAL2, NIPAL4, NISCH, NKPD1, NLGN2, NLRC5, NLRP2, NME3, NMI, NMNAT2, NMRK1, NNAT, NOD2, NOL3, NOTCH1, NOTCH3, NOXA1, NOXRED1, NPEPPS, NPR3, NPTXR, NR2C1, NR2F2, NR3C1, NR6A1, NRARP, NRBP2, NREP, NRIP2, NRM, NSG1, NSUN6, NTF4, NTN5, NUDT13, NUMA1, NUPR1, NYAP1, OAZ2, OBSCN, OBSL1, OCEL1, ODAD3, OGFRL1, OLFM2, OLFML2A, OLR1, OPRL1, ORMDL3, OSBPL5, OSBPL7, OSER1, OSGEPL1, OSR1, OSTM1, OTUB2, OTUD1, OTULINL, OVCH2, OVGP1, OXR1, P2RX6, P2RY2, P3H3, P4HTM, PAK6, PALMD, PAN2, PAPLN, PAQR6, PAQR7, PARD6A, PARD6G, PARP10, PARP14, PAX6, PAXBP1, PBX1, PBXIP1, PCDH19, PCDH9, PCDHB14, PCDHGA10, PCDHGA11, PCDHGA12, PCDHGA6, PCDHGA9, PCDHGB3, PCDHGB6, PCDHGB7, PCDHGC3, PCGF6, PCMTD1, PCP2, PCSK1N, PCSK4, PCYOX1, PDCD4, PDE4C, PDE4D, PDE4DIP, PDE6A, PDGFB, PDK2, PDK3, PDK4, PDLIM1, PDPR, PDZD2, PDZD7, PDZK1IP1, PEDS1, PERP, PET117, PEX1, PEX11A, PEX6, PFDN5, PFKFB4, PGAM2, PGBD4, PGPEP1, PGRMC2, PHACTR2, PHF7, PHF8, PHKG2, PHLDB1, PHOSPHO1, PHTF2, PI4KA, PIANP, PIAS1, PIDD1, PIK3C2B, PIK3IP1, PIK3R1, PIK3R3, PIM3, PITPNM3, PJVK, PKIB, PKP1, PLA2G6, PLA2R1, PLCD3, PLCG1, PLD1, PLD3, PLEKHA7, PLEKHG6, PLEKHH3, PLIN4, PLPP1, PLSCR4, PLXNB1, PLXNB3, PMEL, PML, PNISR, PNLIPRP3, PNPLA2, PNPLA3, PNPLA7, PNRC1, PODXL, POFUT4, POGLUT1, POMT1, POU2F3, POU5F1, PPARGC1B, PPIF, PPL, PPP1R10, PPP1R12B, PPP1R13L, PPP1R3F, PPP2R2B, PPP6R2, PPT2, PPTC7, PRDM10, PRDM11, PRICKLE4, PRKAB2, PRKCA, PRKCD, PRKN, PROB1, PROC, PRODH, PROM2, PRRG2, PRRG4, PRRT1, PRRT2, PRRT3, PRSS22, PRSS8, PRX, PSAPL1, PSCA, PSMB10, PSMB9, PSME1, PSORS1C1, PSORS1C2, PSTPIP2, PTCHD4, PTEN, PTGR2, PTOV1, PTPN4, PTPRH, PURA, PURB, PUS10, PVRIG, PXMP4, PYHIN1, PYROXD2, QRICH1, RAB11FIP4, RAB24, RAB26, RAB30, RAB3A, RAB40B, RAB40C, RABGAP1L, RAC3, RALGAPA1, RALGDS, RALGPS1, RAMP1, RAPGEFL1, RASA1, RASAL2, RASD2, RASL11B, RASSF4, RASSF5, RBM43, RBMS3, RBP5, RC3H1, RCAN1, RCSD1, RDH16, RDX, REEP2, REL, REM2, RETREG1, RETREG3, REV3L, RFX5, RFX7, RGL4, RGS9, RHBDF1, RHBDL1, RHOB, RHOV, RHPN1, RIC1, RIMS2, RIN2, RIPK4, RIT1, RMDN2, RNASE4, RND2, RNF128, RNF145, RNF150, RNF152, RNF207, RNF208, RNF213, RNF39, RNPC3, ROM1, RORA, RPL3L, RPS6KA5, RRAGB, RRAGD, RRM2B, RSRP1, S100A4, S1PR5, SAA1, SAA2, SALL2, SAMD12, SAMD9L, SAMHD1, SAP25, SATB1, SCAPER, SCARA3, SCARF2, SCART1, SCD5, SCN2A, SCN4B, SCNN1D, SCPEP1, SCRN3, SDCBP, SDF2, SEC31B, SECTM1, SELENOM, SEMA3C, SEMA3E, SEMA3F, SEMA3G, SEMA4G, SEMA5B, SEMA6D, SENP5, SEPTIN4, SERINC4, SERPINA3, SERPINB13, SERPINB3, SERPINF1, SERPINF2, SESN1, SESN3, SETBP1, SEZ6L2, SFT2D2, SFTPD, SFXN5, SGK1, SGK2, SGPP2, SGSH, SGSM2, SH2B1, SH2D3C, SH3BP1, SH3GL3, SHF, SHFL, SHMT1, SHPRH, SHROOM2, SHTN1, SIAE, SIDT2, SIN3B, SIPA1L2, SIRPB2, SIX5, SKA2, SLC12A4, SLC12A5, SLC15A2, SLC16A12, SLC16A2, SLC17A5, SLC22A23, SLC22A5, SLC25A20, SLC25A40, SLC26A1, SLC26A11, SLC26A2, SLC26A6, SLC26A7, SLC27A3, SLC29A3, SLC2A11, SLC2A12, SLC2A6, SLC30A4, SLC31A2, SLC35A5, SLC35D1, SLC35E2B, SLC39A10, SLC39A11, SLC44A2, SLC44A3, SLC46A1, SLC46A3, SLC47A2, SLC4A11, SLC52A1, SLC68A1, SLC6A6, SLC7A6, SLC7A7, SLC7A8, SLC9A3, SLC9A5, SLC9A9, SLCO3A1, SLITRK5, SMARCD2, SMARCD3, SMPD1, SMPDL3A, SNCG, SNN, SNRPA1, SNX21, SNX27, SOD2, SORBS2, SORCS2, SOWAHB, SOX4, SP110, SPACA6, SPARC, SPATA18, SPEG, SPG7, SPIN2B, SPIN3, SPINK5, SPIRE2, SPRR1B, SPSB3, SPTSSA, SRD5A1, SREBF1, SRGAP3, SRRM2, SRRT, SRSF5, SS18L1, SSBP2, SSUH2, ST6GALNAC2, STAC3, STARD13, STARD5, STARD9, STAT2, STAT3, STAT5A, STAT6, STEAP3, STK36, STOM, STON2, STRC, STX12, STX19, SUGP2, SULF2, SULT1A2, SULT1E1, SUMO2, SUN1, SUOX, SUSD6, SVIL, SYCP2, SYNC, SYNE2, SYNE4, SYNGR1, SYNPO, SYNPO2, SYT15, SYT8, SYTL2, TACSTD2, TAGLN, TAOK2, TAPBP, TAPBPL, TBC1D17, TBC1D32, TBC1D8B, TBC1D9, TBX6, TCEA2, TCEAL1, TCEAL9, TCF7L2, TCIRG1, TCP11L2, TDRD6, TENM2, TENT5A, TENT5B, TERT, TESK2, TFAP2C, TFAP2E, TFCP2L1, TFPI, TGFBR3, TGM1, TGM5, THBD, THBS2, THBS3, THEM6, THOC2, THRB, TIGD7, TIMP2, TINCR, TJP3, TKT, TLCD2, TLCD4, TLE3, TLE4, TLR3, TLR5, TM4SF1, TMCC2, TMEM109, TMEM132A, TMEM135, TMEM139, TMEM143, TMEM144, TMEM175, TMEM178A, TMEM183A, TMEM184A, TMEM187, TMEM225B, TMEM229B, TMEM245, TMEM255A, TMEM38A, TMEM50B, TMEM63B, TMEM63C, TMEM79, TMEM80, TMEM86A, TMEM8B, TMEM91, TMOD2, TMOD4, TMPRSS4, TMPRSS9, TMT1A, TMTC2, TMTC3, TNFAIP3, TNFRSF14, TNFRSF21, TNFRSF25, TNFSF10, TNFSF11, TNIK, TNNI2, TNPO2, TNRC6A, TNRC6B, TNS2, TNS3, TOB1, TOM1, TOP3B, TOP6BL, TOR1AIP2, TP53INP1, TP53INP2, TP73, TPM1, TPP1, TPST2, TRAFD1, TRANK1, TRAPPC6A, TRERF1, TREX1, TRHDE, TRIM16, TRIM22, TRIM29, TRIM35, TRIM45, TRIM46, TRIM52, TRIM56, TRIM62, TRIM66, TRIT1, TRMT10A, TRMT9B, TRNP1, TRPV1, TSC1, TSC22D2, TSC22D3, TSHZ2, TSNAXIP1, TSPAN10, TSPOAP1, TSPYL2, TSPYL4, TSSK3, TSSK4, TTC14, TTC28, TTC3, TTC38, TUBD1, TUT4, TUT7, TXNDC16, UAP1L1, UBA7, UBB, UBE2V1, UBR3, UCN2, UGT1A6, ULK1, UNC13D, UNC5B, UNC5C, UNC5CL, UNKL, USH1G, USP2, USP31, USP49, VAMP1, VAMP5, VAMP8, VANGL2, VASH1, VAV3, VGLL3, VILL, VIPR1, VPS13A, VPS13B, VPS13C, VPS13D, VPS35L, VPS53, VSIG10L, VSIR, VSNL1, VSTM2L, VWA1, VWA3B, VWA7, VWCE, WBP1L, WDR19, WDR37, WDR7, WDR81, WDR90, WDR91, WDTC1, WHAMM, WHRN, WNT2B, WNT4, WNT9A, WWOX, XAF1, XPNPEP3, XRN1, YBEY, YBX2, YLPM1, YPEL2, YPEL3, YPEL4, ZBED6, ZBTB16, ZBTB18, ZBTB3, ZBTB47, ZBTB7C, ZC3H12A, ZC3H12C, ZC3H4, ZCCHC2, ZDHHC1, ZFC3H1, ZFP14, ZFP36, ZFP36L2, ZMAT3, ZMIZ1, ZMYM3, ZMYM6, ZNF10, ZNF136, ZNF141, ZNF189, ZNF219, ZNF223, ZNF224, ZNF234, ZNF248, ZNF266, ZNF277, ZNF296, ZNF302, ZNF337, ZNF345, ZNF362, ZNF383, ZNF395, ZNF404, ZNF425, ZNF467, ZNF483, ZNF488, ZNF493, ZNF514, ZNF517, ZNF540, ZNF546, ZNF552, ZNF581, ZNF585B, ZNF589, ZNF596, ZNF605, ZNF608, ZNF630, ZNF652, ZNF692, ZNF717, ZNF750, ZNF75D, ZNF783, ZNF789, ZNF793, ZNF814, ZNF83, ZNF846, ZNF862, ZNF91, ZNFX1, ZNRF2, ZSCAN20, ZSCAN23, ZSCAN4, ZSWIM8, ZZEF1

Column: 12864_2017_4375_MOESM11_ESM.xlsx-ON_VS_OFF_DOWN-Table_S4b_Down_regulated_genes_in_induced_ON_HBEC_CDC6_Tet-ON_cells
Genes (1855): AADAC, AADAT, AAGAB, AARS1, AASDH, AATF, ABCC3, ABCC4, ABCE1, ABCG1, ABTB2, ACAT2, ACBD7, ACD, ACER3, ACOT9, ACP1, ACSL3, ACSS2, ACTL6A, ACTN1, ACTR3, ACTR3B, ACY1, ADAM23, ADAM8, ADCY3, ADISSP, ADM2, ADSL, ADTRP, AGPAT5, AGR2, AIDA, AIFM2, AIMP2, AK6, AKAP12, AKIP1, AKIRIN2, AKR1C2, ALG5, ALKBH1, ALKBH2, ALKBH3, ALKBH8, ALMS1, ALOX5AP, ALOXE3, ALPK2, AMIGO2, AMN1, ANAPC10, ANAPC7, ANGEL1, ANGPTL4, ANK2, ANKRD27, ANLN, ANP32B, ANTXR2, ANXA3, ANXA6, AOX1, AP1AR, AP3M2, APBA2, APBB2, APEH, APEX2, APIP, APLP2, APRT, AREG, ARFGEF3, ARFRP1, ARG2, ARHGAP11A, ARHGAP19, ARHGAP25, ARHGAP26, ARHGAP31, ARHGAP40, ARHGEF2, ARIH2, ARL13B, ARL2, ARL2BP, ARMC10, ARMC6, ARMCX5, ARPC1B, ARPC2, ARRDC3, ARRDC4, ARSJ, ARTN, ASAP2, ASB1, ASF1B, ASH2L, ASL, ASNS, ASPM, ATF3, ATF4, ATG101, ATG3, ATIC, ATP13A2, ATP2B1, AUNIP, AURKA, AURKB, AVEN, AXIN1, AXL, B3GALNT1, B3GNT3, B4GALT7, B9D1, BACH2, BAG2, BAK1, BASP1, BBIP1, BCAR3, BCAT1, BCL10, BCL2L1, BCL3, BCL7C, BCS1L, BEGAIN, BEST1, BET1, BHLHE40, BICD1, BIRC5, BLM, BLTP3A, BMAL2, BMP6, BNIP1, BOC, BOD1, BOD1L2, BOLA3, BORA, BORCS8, BRCA1, BRCA2, BRI3, BRIP1, BTBD19, BTN2A1, BUB1, BUB1B, BUD23, BUD31, BZW1, BZW2, C11orf24, C11orf91, C12orf57, C12orf75, C17orf58, C18orf54, C19orf25, C1QBP, C1orf115, C1orf174, C1orf198, C1orf50, C4orf36, C5orf34, C7orf57, C8orf33, C8orf88, CA12, CACNB1, CAD, CALU, CAMP, CAMSAP2, CANX, CAPN2, CAPN8, CAPRIN2, CARD11, CARS1, CASK, CASP4, CAST, CAVIN3, CBARP, CBLC, CBS, CBX2, CBX4, CBY1, CCBE1, CCDC112, CCDC122, CCDC167, CCDC18, CCDC34, CCDC59, CCDC68, CCDC71, CCDC71L, CCDC85B, CCDC86, CCDC88A, CCDC9, CCNA2, CCNB1, CCNB2, CCNF, CCNH, CCNJ, CCSAP, CCT5, CD274, CD276, CD320, CD68, CDC14A, CDC20, CDC25A, CDC25B, CDC25C, CDC34, CDC42BPA, CDC42EP1, CDC42EP2, CDC45, CDCA2, CDCA3, CDCA5, CDCA7L, CDCA8, CDCP1, CDH13, CDH4, CDK1, CDK2AP1, CDK2AP2, CDK4, CDK7, CDKN2A, CDKN3, CDYL, CEBPD, CEBPG, CENPA, CENPE, CENPF, CENPH, CENPI, CENPK, CENPL, CENPM, CENPN, CENPO, CENPU, CENPW, CEP112, CEP120, CEP128, CEP55, CEP57L1, CEP83, CFAP20, CFAP20DC, CFAP97, CFDP1, CHAC1, CHAC2, CHAF1B, CHCHD10, CHCHD2, CHCHD3, CHCHD4, CHCHD5, CHCHD6, CHD1L, CHEK1, CHGB, CHIC2, CHLSN, CHMP3, CHRNA5, CHST10, CHST11, CHST15, CHST7, CHSY3, CHTF18, CHTOP, CIB1, CIP2A, CISD2, CISD3, CIT, CITED4, CKAP2L, CKAP4, CKLF, CKS1B, CKS2, CLBA1, CLCN5, CLDN7, CLGN, CLIC1, CLIP2, CLMB, CLMP, CMC2, CMC4, CMSS1, CMTM7, CNIH4, CNTRL, COA8, COG5, COL4A2, COL8A1, COLGALT1, COMMD10, COMMD7, COMMD8, COPE, COPG1, COPRS, COQ2, COQ3, CORO1A, CORO2A, COTL1, COX19, CPAP, CPM, CREB5, CREM, CSF3, CSGALNACT2, CSMD3, CSNK2A1, CSNK2A3, CSRNP2, CSRP1, CST6, CTCF, CTH, CTNNAL1, CTPS1, CTU2, CWC27, CXCL3, CXCL8, CYP1B1, CYP27B1, CYP2J2, CYP2S1, CYP4F11, CYP51A1, CYRIB, CYSTM1, DAB2, DAD1, DAPP1, DARS2, DAZAP1, DBF4, DBF4B, DBNL, DCAF13, DCAF4, DCPS, DCTD, DCTPP1, DCUN1D5, DDAH1, DDIAS, DDIT3, DDIT4, DDX10, DDX21, DEPDC1, DEPDC1B, DESI2, DGUOK, DHRS11, DHRS2, DHRS3, DHX34, DIAPH3, DIS3L, DKC1, DLC1, DLGAP5, DMGDH, DMKN, DMRTA2, DNAH14, DNAH5, DNAJB11, DNAJB9, DNAJC1, DNAJC10, DNAJC15, DNAJC17, DNAJC2, DNAJC21, DNAJC6, DNAJC9, DNPH1, DOCK5, DOK7, DORIP1, DPF1, DPM1, DPP9, DRAP1, DSCC1, DTD1, DTL, DTYMK, DUS4L, DUSP12, DUSP4, DUSP5, DUSP6, DUSP7, DYNLL1, DYNLT2B, DYRK4, DYSF, DZIP1, E2F5, E2F7, EBNA1BP2, ECE2, ECM2, ECT2, EDARADD, EDEM2, EDNRA, EEF1E1, EEF2KMT, EFHD2, EGR1, EGR3, EHD4, EIF1, EIF1B, EIF2B2, EIF2S2, EIF3D, EIF3J, EIF4E3, EIF4EBP1, EIF5A, EIF5A2, EIF5AL1, EIPR1, ELFN2, ELK3, ELOVL6, EMC8, EMC9, EME1, EMG1, EML1, ENC1, ENG, ENKD1, ENOPH1, ENOX2, ENTPD3, ENTR1, EOMES, EPB41L2, EPCAM, EPGN, EPHA2, EPOP, EPRS1, EPS8, ERCC6L, EREG, ERFE, ERICH2, ERN1, ERRFI1, ESCO2, ESPL1, ESYT1, ETV1, ETV4, ETV5, EXO1, EXOSC5, EXOSC8, F3, FAAP100, FAH, FAM107B, FAM110C, FAM120A, FAM120AOS, FAM167A, FAM168B, FAM169A, FAM174C, FAM204A, FAM216A, FAM219A, FAM241A, FAM24B, FAM86B1, FAM89A, FANCA, FANCD2, FANCI, FAP, FARP1, FARSA, FARSB, FBXO16, FBXO45, FBXO5, FBXO6, FCHO1, FCMR, FER, FERMT2, FEZ2, FGF2, FGF5, FHDC1, FHL1, FIBP, FKBP11, FKBP2, FKBP3, FLAD1, FLI1, FLII, FLNB, FN1, FOSL1, FOXA2, FOXC1, FOXD1, FOXF2, FOXJ2, FOXL1, FOXM1, FOXP4, FRAS1, FSCN1, FSD1, FSIP1, FSTL1, FTCDNL1, FTSJ1, FUT1, FUT3, FXN, FXYD5, FYN, FZD7, G0S2, G6PC3, GAB2, GABPB1, GADD45GIP1, GALE, GALNT18, GAPDH, GAR1, GART, GAS2L3, GCC1, GCDH, GCLC, GCLM, GDAP2, GDF15, GDPD1, GEM, GFER, GFOD1, GFPT1, GFUS, GGCT, GGH, GIN1, GINS2, GINS4, GJA1, GJA3, GJB2, GLRX, GLRX2, GLRX3, GLS, GLT8D2, GLUD2, GLYCTK, GMDS, GMEB2, GMIP, GMPPA, GMPPB, GNA15, GNB1, GNG11, GNG5, GNL3, GNPNAT1, GOLGA5, GOLM1, GOLT1B, GORASP2, GOT1, GPAA1, GPATCH4, GPCPD1, GPR153, GPR63, GPT2, GPX1, GPX3, GRB10, GREB1L, GRPEL1, GRPEL2, GSAP, GSDMA, GSKIP, GSS, GSTO1, GTF2A2, GTF2E2, GTF2H3, GTF3A, GTPBP2, GTPBP4, GTSE1, GUF1, H1-0, H1-10, H2AC6, H2AX, H2BC21, H3-3B, H3-5, HAPSTR1, HASPIN, HAUS7, HAUS8, HAX1, HBEGF, HBS1L, HCLS1, HDDC2, HDDC3, HDGF, HDGFL3, HEBP2, HEPHL1, HERPUD1, HES6, HEY1, HJURP, HK2, HM13, HMBS, HMGA1, HMGA2, HMGB2, HMGN1, HMMR, HNRNPA1L2, HNRNPAB, HNRNPH3, HNRNPL, HNRNPR, HOMER2, HOMER3, HOXB9, HOXC8, HPCAL1, HS3ST1, HSD17B12, HSD17B2, HSP90B1, HSPA13, HSPA5, HSPA9, HSPBP1, HTR7, HYOU1, IARS1, IBTK, ID1, IER2, IER3, IFFO1, IFRD1, IFRD2, IFT46, IFT57, IGF2R, IGFBP3, IL11, IL13RA2, IL15RA, IL17D, IL18R1, IL1A, IL1B, IL1RAP, IL31RA, IL33, IL33R, IL4R, IMP4, IMPDH2, ING2, ING3, INHBA, INHBE, INO80, INO80C, INO80E, INPP4B, INSC, INSYN2B, INTS12, INTS13, INTS15, IPO11, IPO4, IQCK, IQGAP3, IRAK1, IRAK1BP1, IRAK2, IRF2BP2, IRF7, ITFG2, ITGA1, ITGA2, ITGA3, ITGA5, ITGB4, ITGB5, ITPA, ITPR1, ITPRIP, ITSN1, JADE2, JAG1, JDP2, JHY, JOSD1, JPH1, JPT1, JUN, JUNB, KANSL2, KARS1, KATNB1, KATNBL1, KCNC4, KCNG1, KCNMA1, KCNN4, KCNQ5, KCTD15, KDELR2, KDELR3, KDM1B, KHDRBS3, KIAA0040, KIAA1549, KIAA1549L, KIF11, KIF14, KIF15, KIF18A, KIF18B, KIF20A, KIF21B, KIF22, KIF23, KIF26B, KIF2C, KIF4A, KIF4B, KIFC1, KIFC3, KNL1, KNSTRN, KPNA2, KRT10, KRT18, KRT23, KRT7, L1CAM, LAD1, LAMA1, LAMA3, LAMB3, LAMC2, LAMP3, LARP1B, LARP6, LARS1, LCA5, LENG1, LETM2, LIF, LIFR, LIG3, LIMA1, LIMCH1, LIPE, LIPG, LMAN1, LMCD1, LMNB1, LMNB2, LMO4, LONP1, LONRF1, LOXL2, LPAR1, LPAR2, LPAR3, LPIN2, LPXN, LRATD2, LRP8, LRRC49, LRRC59, LRRC8B, LRRC8C, LRRFIP1, LSM10, LSM14B, LSM4, LSM6, LURAP1L, LXN, LYAR, LYN, LYRM1, MACIR, MAD2L1, MAD2L2, MAFF, MAK16, MAL2, MAMSTR, MANF, MAP1B, MAP1LC3B, MAP1LC3B2, MAP1S, MAP3K20, MAP3K9, MAP7D3, MAPK13, MARCHF10, MARCHF3, MARK3, MATN3, MBD1, MBP, MCFD2, MCM10, MCMBP, MCUB, MCUR1, MDFI, MDFIC, ME1, ME2, MEA1, MEAK7, MECR, MED10, MED24, MED27, MED8, MELK, METRNL, METTL1, METTL22, METTL27, METTL4, METTL6, MIA2, MICAL1, MICAL2, MID1IP1, MIIP, MIS18A, MIX23, MKI67, MKKS, MLKL, MMAB, MMP1, MMP10, MMP9, MND1, MOCOS, MOK, MORC4, MORF4L2, MORN4, MPC1, MPHOSPH6, MPND, MREG, MRM1, MRPL11, MRPL12, MRPL17, MRPL19, MRPL2, MRPL22, MRPL3, MRPL37, MRPL42, MRPL46, MRPL47, MRPL48, MRPL54, MRPL9, MRPS10, MRPS15, MRPS18A, MRPS18B, MRPS22, MRPS23, MRPS9, MRTO4, MSC, MSRA, MSX2, MT1E, MT2A, MTAP, MTFP1, MTFR1, MTFR2, MTG1, MTHFD1L, MTHFD2, MTIF2, MTLN, MTMR2, MTRR, MXD1, MXRA8, MYBBP1A, MYBL1, MYBL2, MYC, MYDGF, MYEOV, MYNN, MYO10, MYO1C, MYO1D, MYO5B, MYZAP, NAA10, NAA15, NAGS, NAIF1, NAMPT, NANS, NARS1, NARS2, NAV3, NAXE, NCAPD2, NCAPG, NCAPG2, NCAPH, NCK2, NCOA7, NDC80, NDRG1, NDUFAF2, NDUFAF3, NDUFB7, NDUFB8, NDUFB9, NEDD1, NEIL3, NEK2, NEK3, NEK6, NELFE, NEMP1, NEMP2, NETO1, NETO2, NEURL1B, NFXL1, NGLY1, NHP2, NHSL1, NIBAN1, NIBAN2, NIFK, NIPAL1, NIPSNAP2, NIT2, NKX2-8, NLE1, NLN, NLRP1, NME1, NME2, NNMT, NOAZFP, NOC2L, NOC4L, NOG, NOL7, NOLC1, NOP16, NOP2, NOP56, NOPCHAP1, NOSTRIN, NPC1, NPM3, NQO1, NR1D1, NR2C2AP, NRBF2, NRBP1, NRG1, NRP1, NRP2, NSD2, NSMAF, NSMCE1, NSUN5, NT5C, NT5E, NTM, NTN4, NTSR1, NUCB2, NUCLEOLIN, NUDC, NUDCD2, NUDT15, NUDT22, NUDT3, NUF2, NUFIP1, NUSAP1, NXPH4, NXT1, OCIAD2, ODC1, ODF2, OGFOD1, OGG1, OIP5, ORAI2, ORC6, OSBPL10, OSBPL6, OSGIN1, OSMR, OSTC, OXCT1, OXNAD1, P2RX4, P2RX5, P3H2, P4HA3, P4HB, PA2G4, PABPC1L, PACC1, PADI3, PAICS, PAIP2, PAK1, PAK1IP1, PAPPA2, PAQR4, PAQR8, PARPBP, PARVA, PARVB, PAWR, PAXX, PBDC1, PBK, PC, PCBD2, PCDHAC2, PCED1B, PCK2, PCLAF, PCTP, PDCD1LG2, PDCD2L, PDCD5, PDCD6, PDE2A, PDE9A, PDIA3, PDIA4, PDIA5, PDIA6, PDK1, PDLIM2, PDLIM3, PDRG1, PEA15, PEAR1, PEMT, PES1, PEX26, PEX5L, PFAS, PFDN1, PFDN2, PFN1, PFN2, PGF, PGM2L1, PGM3, PHC2, PHF19, PHGDH, PHLDA1, PHLDA2, PIF1, PIGW, PIH1D1, PIK3CD, PIMREG, PIP4K2A, PITPNC1, PJA1, PKIA, PKMYT1, PKN1, PKP3, PLAT, PLAUR, PLEK2, PLEKHF1, PLEKHJ1, PLEKHN1, PLGRKT, PLK1, PLK3, PLK4, PLLP, PLPP5, PLXNA2, PM20D2, PMAIP1, PMEPA1, PMM2, PNMA1, PNPLA4, POC1A, POC5, POLD2, POLE4, POLQ, POLR1B, POLR3B, POLR3C, POLR3D, POLR3G, POPDC3, PORCN, PPCDC, PPDPF, PPIB, PPIL1, PPP1R11, PPP1R14B, PPP1R15A, PPP1R35, PPP2R2A, PPP2R5A, PRC1, PRDM4, PRDM5, PRDM8, PRDX4, PREB, PRELID1, PRELID2, PRELID3A, PRICKLE1, PRKAA2, PRKAG2, PRMT1, PRMT3, PRMT5, PROCR, PROSER1, PROSER2, PRPF38A, PRPS1, PRPS2, PRR11, PRR13, PRR3, PRR7, PRSS16, PRSS3, PRXL2C, PSAT1, PSENEN, PSMA7, PSMB6, PSMD14, PSMD2, PSMG1, PSPH, PSRC1, PTBP1, PTER, PTGER4, PTGES, PTGES2, PTGS2, PTHLH, PTP4A1, PTP4A3, PTPRZ1, PTRH1, PTRH2, PTS, PTTG1, PTTG2, PUM3, PUS1, PUS7, PVR, PXK, PXN, PYCR1, PYCR2, PYCR3, PYROXD1, QPCTL, QSOX1, QTGAL, QTRT2, RAB17, RAB23, RAB27A, RAB28, RAB32, RAB38, RAB39B, RAB3B, RAB3IP, RAB5A, RAB6A, RAB6D, RABEPK, RAC2, RACGAP1, RAD23A, RAD51, RAD51AP1, RAET1E, RAI14, RALB, RALY, RAN, RANBP1, RAP1B, RAP1GDS1, RAPGEF3, RASA2, RBCK1, RBM10, RBM14, RCN1, RDH11, RECQL4, REX1BD, REXO4, RFC4, RFC5, RFT1, RFTN1, RGP1, RGS19, RGS3, RHNO1, RHOBTB1, RHOBTB2, RHOF, RIOX2, RIPK2, RMI2, RNASE7, RNASEH1, RNASEH2A, RNASEH2B, RNF10, RNF115, RNF125, RNF138, RNF14, RNF181, RNF24, RNF25, RNF6, ROBO3, RPAP2, RPE, RPF1, RPF2, RPGR, RPL22L1, RPN1, RPP40, RPS6KA2, RPUSD3, RRBP1, RRM2, RRP12, RRP8, RRP9, RRS1, RSL1D1, RSL24D1, RSU1, RTCA, RTTN, RUMY2, RUNX2, RUVBL2, RWDD2A, RWDD2B, RXYLT1, S100A16, S100A9, S1PR3, SACK1D, SACK1G, SAE1, SAMD4A, SAPCD2, SAT1, SCCPDH, SCD, SCEL, SCFD1, SCG5, SCLT1, SCLY, SCML2, SCYL1, SDC3, SDCBP2, SDF2L1, SDHAF3, SDSL, SEC11C, SEC13, SEC23B, SEC24D, SEC61A1, SEC61G, SEC63, SEH1L, SEL1L3, SELENOS, SEMA3A, SEMA4F, SEMA7A, SENP3, SEPTIN11, SERINC2, SERP1, SERPINB1, SERPINB2, SERPINB8, SERPINE1, SERPINE2, SERPINH1, SESN2, SFR1, SFXN4, SGO1, SGO2, SGPL1, SGTB, SH2B2, SH2D2A, SH2D3A, SH2D4A, SH2D5, SH3BGRL2, SH3BGRL3, SH3BP4, SH3D19, SH3KBP1, SH3RF1, SH3TC1, SHB, SHCBP1, SHMT2, SHROOM3, SIAH2, SIGMAR1, SIRAL1, SKA1, SKA3, SLC10A7, SLC16A3, SLC16A4, SLC16A5, SLC19A1, SLC1A4, SLC20A1, SLC23A2, SLC25A13, SLC25A15, SLC25A25, SLC25A32, SLC25A39, SLC27A4, SLC29A1, SLC2A3, SLC2A4RG, SLC2A9, SLC30A1, SLC31A1, SLC35D4, SLC35E3, SLC35E4, SLC35F2, SLC35G1, SLC38A2, SLC3A2, SLC43A1, SLC45A4, SLC48A1, SLC52A2, SLC52A3, SLC5A10, SLC66A3, SLC6A15, SLC6A9, SLC7A1, SLC7A11, SLC7A2, SLC7A5, SLC7A6OS, SLC9A7, SLF2, SLFN5, SLIRP, SLIT3, SLITRK6, SLX9, SMAGP, SMARCB1, SMIM15, SMIM20, SMOX, SMPD2, SMS, SMTN, SMUG1, SMYD2, SMYD5, SNAPC5, SNF8, SNRNP27, SNRPA, SNRPC, SNRPD1, SNTA1, SNX10, SNX11, SNX22, SNX24, SNX5, SOBP, SOCS3, SORD, SORL1, SOWAHC, SPAG1, SPAG5, SPATA20, SPATA2L, SPATS2, SPC24, SPC25, SPDL1, SPECC1L, SPHK1, SPIRE1, SPRED1, SPRED2, SPRY2, SPRY4, SPRYD3, SPSB2, SPTB, SPX, SQOR, SRA1, SRGAP1, SRI, SRM, SRP19, SRP68, SRP72, SRPK1, SRPRA, SRPRB, SRPX, SRPX2, SRSF12, SRXN1, SSH1, SSR3, SSRP1, SSX2IP, ST3GAL1, ST3GAL5, ST6GALNAC3, STAMBPL1, STAT1, STC2, STEAP1, STIL, STK17A, STK17B, STK24, STK39, STK40, STMN1, STOML2, STPG1, STRAP, STT3A, SUN3, SUPT20H, SVEP1, SVIP, SWI5, SYBU, SYDE1, SYK, SYNE3, SYNGR3, SYNJ2, SYT1, TACC1, TACC3, TADA3, TAF4B, TAF9, TANC2, TAOK3, TARS1, TATDN1, TAX1BP1, TBC1D1, TBC1D16, TBC1D19, TBC1D31, TBL1X, TBX18, TCEA1, TCF12, TCF19, TCF7, TDRKH, TEAD4, TEDC1, TES, TFB2M, TFPI2, TFPT, TGFA, TGIF1, THAP1, THAP12, THAP3, THBS1, THOC5, THOC6, THSD4, TICRR, TIMCC, TIMM17A, TIMM17B, TIMM44, TIMM50, TIMM8A, TIMP1, TIMP4, TINAGL1, TINF2, TIPARP, TIPIN, TIPRL, TK1, TLNRD1, TLR6, TMC7, TMCC3, TMED2, TMEM126A, TMEM141, TMEM14B, TMEM154, TMEM156, TMEM177, TMEM214, TMEM218, TMEM223, TMEM231, TMEM234, TMEM268, TMEM35B, TMEM39A, TMEM39B, TMEM47, TMPO, TMSB4X, TNC, TNFRSF10A, TNFRSF11A, TNFRSF12A, TNFRSF6B, TNFSF15, TNRC18, TOM1L1, TOMM34, TOMM40, TOP2A, TOR3A, TP53, TPBG, TPD52L1, TPD52L2, TPM3, TPMT, TPST1, TPX2, TRA2B, TRABD2A, TRAF5, TRAIP, TRAM1, TRAP1, TREM2, TRIB1, TRIB3, TRIM14, TRIM2, TRIM36, TRIM47, TRIOBP, TRIP13, TRMT11, TRMT2B, TRMT6, TROAP, TSEN15, TSEN2, TSKU, TSLP, TSPAN1, TSPAN13, TSPAN4, TSPAN5, TSR1, TST, TSTD1, TSTD2, TTC19, TTC27, TTC4, TTK, TTL, TUBA1A, TUBA1B, TUBA1C, TUBB, TUBB3, TUBB4B, TUBE1, TUSC3, TWIST2, TXLNG, TXN, TXNDC11, TXNDC12, TXNDC17, TXNDC5, TXNIP, TXNL4A, TXNL4B, TXNRD1, U2AF1L4, UAP1, UBALD2, UBAP1, UBASH3B, UBE2C, UBE2F, UBE2J1, UBE2M, UBE2S, UBIAD1, UCHL3, UCK2, UFSP2, UGDH, UGP2, UHRF1, UHRF2, ULBP1, UPP1, URI1, USP1, USP13, USP16, USP36, USP43, USP54, UTP14A, UTP4, VBP1, VDR, VEGFA, VEGFC, VLDLR, VNN1, VPS37A, VPS37B, VRK2, WARS1, WASF3, WDFY2, WDR12, WDR17, WDR18, WDR25, WDR4, WDR41, WDR62, WDR74, WIPF1, WIPI1, WNT3, WNT7B, XBP1, XDH, XIAP, XPO5, XPOT, XPR1, XTBD1, YAE1, YAF2, YARS1, YBX1, YDJC, YEATS4, YIF1A, YRDC, ZBED2, ZBED3, ZBTB2, ZC2HC1A, ZC3H15, ZC3H7B, ZCCHC9, ZCRB1, ZDHHC16, ZDHHC2, ZFAND1, ZFAND2A, ZFAND2B, ZFAND3, ZFP36L1, ZFP64, ZFP69B, ZFPL1, ZFR, ZFYVE9, ZNF146, ZNF184, ZNF202, ZNF22, ZNF275, ZNF319, ZNF385C, ZNF391, ZNF408, ZNF410, ZNF419, ZNF470, ZNF473, ZNF511, ZNF528, ZNF593, ZNF598, ZNF627, ZNF664, ZNF696, ZNF697, ZNF704, ZNF768, ZNF770, ZNF773, ZNF777, ZNF787, ZNF816, ZNG1E, ZNHIT6, ZPR1, ZWILCH, ZWINT, ZXDB
